Gene lists read by software from the paper's tables and supplementary files (Rummagene). Names were converted to human gene symbols, whatever the organism studied; row order is not kept.

Genes (14): ITGA1 ANGPT2 CDC25A NME4 MTA2 CDK2 APAF1 MTA1 GZMA ITGB3 FRG2 TIMP1 HTATIP2 ITGB5
Column: v1.xml-TABLE_2-Gene_name

Genes (15): PDGFA TP53 MMP2 ATM TNFRSF10B E2F1 PDGFB TGFB1 BCL2 TNFRSF1A JUN RB1 BRCA1 CASP8 MYC
Column: v1.xml-TABLE_2-Fold_relative_to_control_1

Paper: PMC4549799
